Paper: PMC4826947
Gene lists read by software from the paper's tables and supplementary files (Rummagene). Names were converted to human gene symbols, whatever the organism studied; row order is not kept.

Column: SCI2016-1065230.nxml--Marker
Genes (8): ANPEP, CD24, CD44, DLK1, GRN, PROM1, TFF2, THY1
